Paper: PMC11290968
Source: Rummagene, which extracts columns of genes from supplementary tables. Genes are given as human symbols even where the study used another organism, and not in the table's order.

Column: jci-134-171136-s011.xlsx-Fig_3B-Unnamed_1
Genes (79): ACP1, AP3S1, BUB3, C1QBP, CANX, CBX3, CCNA2, CDC20, CNBP, CSTF2, CUL1, DDX18, DUT, EIF1AX, EIF2S1, EIF2S2, EIF4E, EIF4G2, ERH, ETF1, FAM120A, G3BP1, GOT2, GSPT1, HDAC2, HDDC2, HNRNPA3, HNRNPD, HNRNPR, HPRT1, HSPD1, HSPE1, IFRD1, KPNA2, KPNB1, LDHA, MAD2L1, MCM4, MCM6, NCBP1, NCBP2, NDUFAB1, NME1, ODC1, ORC2, PA2G4, PABPC1, PABPC4, POLE3, PRPS2, PSMA2, PSMA4, PTGES3, PWP1, RAD23B, RANBP1, RRM1, SERBP1, SET, SF3B3, SLC25A3, SNRPD1, SNRPG, SRSF1, SRSF2, SRSF3, SSBP1, STARD7, SYNCRIP, TARDBP, TFDP1, TXNL4A, TYMS, UBA2, USP1, VDAC1, VDAC3, XPOT, YWHAQ

Column: jci-134-171136-s011.xlsx-Supp_Fig_2A-Unnamed_2
Genes (27): ACKR5, AGFG1, ARL4A, AURKA, BUB1, CAMK4, CCNB2, CDK1, CDKN3, COIL, CSNK2A2, DBF4, IL12RB2, KIF2C, MAP7, NCAPH, NEK2, NPHP1, PHF7, PRKAR2A, RAD17, SCG3, SPATA6, STAM2, TEKT2, TTK, VDAC3

Column: jci-134-171136-s011.xlsx-Supp_Fig_2B-Unnamed_2
Genes (62): ACACA, ACSL3, ADIPOR2, ATP2A2, AURKA, BUB1, CACYBP, CANX, CCT6A, CYB5B, DHCR24, DHFR, EDEM1, EGLN3, EIF2S2, ELOVL5, GMPS, GSK3B, GTF2H1, HMGCR, HMGCS1, HPRT1, HSP90B1, HSPA5, HSPD1, IDH1, IDI1, IFRD1, IMMT, INSIG1, LDHA, MCM4, MTHFD2, NAMPT, NUFIP1, P4HA1, PDK1, PIK3R3, PITPNB, PLK1, POLR3G, PSAT1, PSMA4, PSMD12, RIT1, RRM2, SCD, SEC11A, SERP1, SLC2A3, SLC37A4, SQLE, SSR1, STC1, TCEA1, TFRC, TMEM97, UBE2D3, UFM1, USO1, VLDLR, XBP1

Column: jci-134-171136-s011.xlsx-Supp_Fig_2C-Unnamed_2
Genes (80): AMD1, AURKA, BIRC5, BRCA2, BUB1, BUB3, CCNA2, CCNB2, CDC20, CDC27, CDC7, CDK1, CDKN2C, CDKN3, CENPA, CENPE, CKS2, CTCF, CUL1, DBF4, DR1, FANCC, FBXO5, G3BP1, GINS2, H2AZ2, HMGB3, HMGN2, HMMR, HNRNPD, HSPA8, HUS1, KIF11, KIF20B, KIF23, KIF2C, KIF4A, KPNA2, KPNB1, LBR, LMNB1, MAD2L1, MAPK14, MARCKS, MCM6, MEIS1, MKI67, MNAT1, MT2A, NDC80, NEK2, NUP50, NUP98, NUSAP1, ODC1, ORC5, ORC6, PDS5B, PLK1, POLQ, PRC1, PURA, RACGAP1, RAD21, RASAL2, SFPQ, SMC2, SQLE, SRSF10, SRSF2, STAG1, STMN1, SYNCRIP, TFDP1, TMPO, TOP2A, TPX2, TTK, UBE2C, YTHDC1

Column: jci-134-171136-s011.xlsx-Supp_Fig_2D-Unnamed_2
Genes (99): ANP32E, AURKA, BARD1, BIRC5, BRCA1, BRCA2, BRMS1L, BUB1B, CBX5, CCNB2, CCNE1, CCP110, CDC20, CDCA8, CDK1, CDKN2C, CDKN3, CENPE, CHEK2, CIT, CKS2, CSE1L, CTCF, DCLRE1B, DEPDC1, DLGAP5, DONSON, DSCC1, DUT, E2F8, EED, EIF2S1, GINS1, GINS3, GSPT1, HELLS, HMGB2, HMGB3, HMMR, HNRNPD, HUS1, ING3, KIF2C, KIF4A, KPNA2, LBR, LMNB1, LYAR, MAD2L1, MCM4, MCM6, MKI67, MLH1, MSH2, MTHFD2, NBN, NCAPD2, NME1, NUDT21, NUP153, ORC2, ORC6, PA2G4, PAICS, PAN2, PDS5B, PHF5A, PLK1, PLK4, PMS2, PRPS1, PSIP1, RACGAP1, RAD1, RAD21, RAD50, RAD51AP1, RAD51C, RFC3, RPA3, RRM2, SLBP, SPAG5, SPC25, SRSF1, SRSF2, STAG1, STMN1, SYNCRIP, TFRC, TIPIN, TMPO, TOP2A, TRIP13, TUBB, UBE2T, UBR7, USP1, ZW10
